Paper: PMC12350096
Source: Rummagene, which extracts columns of genes from supplementary tables. Genes are given as human symbols even where the study used another organism, and not in the table's order.

Column: gkaf789_supplemental_file.pdf-16-UUA_codon_2_5_UUA_codon_2_5
Genes (148): ATG4A, EXTL2, MIX23, DRAM2, GOLGA4, LRR1, ASB7, GCC2, MED4, ERBIN, DNAJC19, AADAT, LRRC1, MMAA, TMEM68, ALG6, MMS22L, RLF, SLMAP, INTS8, ABHD13, FASTKD1, OSGEPL1, NOC3L, TMEM161B, ATP5MK, ZDHHC13, FANCL, YIPF4, SLC25A32, VMA21, SUPT3H, RNFT1, TRMT10C, SLC17A5, HSPA13, AHCTF1, TOMM20, TMTC3, SLC35A3, KTN1, RALA, CCDC186, SLC49A4, ZNHIT3, WDR43, DEPDC1, NDUFAB1, GPCPD1, FCF1, TMEM168, BLZF1, FAM162A, RXYLT1, SASS6, YIPF5, IFIT1, CENPL, PDS5A, LYRM7, MRPL47, NDUFB1, MOSPD1, PIGW, STEAP2, MSMO1, SLC41A2, TFB2M, RNF2, NUCB2, SLITRK6, SLC25A16, LYRM2, MTIF2, MFSD8, CSNK1G3, PNPLA8, FER, CBR4, NOL10, ITGB3BP, LIPT1, IKBIP, RMDN2, MISO1, FASTKD3, TMEM33, SLC30A6, MBOAT2, MT-ND3, MARCHF5, TMEM256, GFM2, SLC30A9, RMI1, TXNL4A, NUP35, PEX2, UACA, GNG12, ERGIC2, COX20, CENPK, COQ10B, CCAR1, TMEM126A, SLC35A1, RABL3, MT-ND6, KATNBL1, NDUFA5, PIGB, TMEM87B, RFC4, DARS2, GABPB1, ANAPC13, SNX13, TEFM, API5, AIDA, CD47, YEATS4, TAF1A, E2F6, DPY19L1, KIF20B, PDCD4, SLC33A1, MRPS10, ABRAXAS1, ICE2, EEA1, UBE2J1, STARD3NL, TRIP11, TENT2, PNPT1, ELMOD2, METTL4, COA6, LMBRD1, UBE2B, IER3IP1, USP9Y, SLC30A7, GOLT1B, USP12

Column: gkaf789_supplemental_file.pdf-16-UUA_codon_2_5_1
Genes (149): MTIF2, TMEM87B, IER3IP1, GABPB1, TXNL4A, MED4, ERGIC2, AADAT, DPY19L1, INTS8, SLC30A7, CSNK1G3, COA6, UBE2J1, MRPL47, PDCD4, USP12, TFB2M, RLF, STARD3NL, ANAPC13, DNAJC19, TMEM126A, KIF20B, MT-ND3, TRMT10C, RFC4, PEX2, SLC33A1, CCDC186, RXYLT1, METTL4, KATNBL1, YIPF4, AHCTF1, IFIT1, GCC2, NDUFAB1, TMTC3, ZNHIT3, ATG4A, FCF1, ERBIN, TAF1A, FASTKD1, CENPK, USP9Y, TMEM33, RNF2, EXTL2, COX20, API5, MSMO1, GNG12, WDR43, BLZF1, RABL3, ABRAXAS1, NOL10, TOMM20, MOSPD1, TEFM, EEA1, ATP5MK, MMAA, SLC17A5, MBOAT2, ELMOD2, PIGW, SLC25A16, DARS2, DEPDC1, IKBIP, TMEM168, HSPA13, PNPLA8, PDS5A, UBE2B, LRR1, MISO1, YIPF5, KTN1, GOLGA4, MMS22L, PIGB, MIX23, SLC30A6, STEAP2, ITGB3BP, FAM162A, ICE2, TMEM161B, SLITRK6, SLC35A3, YEATS4, SUPT3H, COQ10B, E2F6, SLC35A1, MT-ND6, NDUFB1, CCAR1, MFSD8, MRPS10, RALA, PNPT1, ALG6, CBR4, SNX13, NDUFA5, UACA, FER, SLC30A9, ZDHHC13, NUCB2, RNFT1, CENPL, ASB7, AIDA, GFM2, SASS6, RMDN2, TMEM256, SLC49A4, FASTKD3, CD47, SLC25A32, LRRC1, NUP35, LMBRD1, TRIP11, LIPT1, VMA21, TMEM68, TENT2, LYRM2, SLC41A2, OSGEPL1, GPCPD1, FANCL, MARCHF5, LYRM7, NOC3L, DRAM2, ZNF706, SLMAP, GOLT1B, RMI1, ABHD13
